Paper: PMC8791277
Source: Rummagene, which extracts columns of genes from supplementary tables. Genes are given as human symbols even where the study used another organism, and not in the table's order.

Column: mmc5.xlsx-Table_S4-Table_S4_NEAT1_HyPro-seq_targets_pink_and_unlabeled_controls_gray_selected_for_experimental_validation_Related_to_Figures_4_and_5; mmc5.xlsx-Table_S4-Unnamed_1
Caption: See also Figure S5 and Tables S3 and **S4**  Table S4. NEAT1 HyPro-seq targets (pink) and unlabeled controls (gray) selected for experimental validation, related to Figures 4 and 5
Genes (9): CCDC57 EML3 INPPL1 NAA40 NUMA1 PC SF3B2 SLC29A2 SNAPC4

Column: mmc3.xlsx-45S_HyPro-MS-Unnamed_1
Caption: (G) Top 10 Metascape Gene Ontology clusters for 45S-, NEAT1-, and PNCTR1-specific proteins from **Table S2**  Table S2. Proteins specifically labeled in HyPro-MS experiments, related to Figure 2
Genes (209): AATF ADAR AHCTF1 ANP32B ANXA3 APEX1 ATRX BMS1 BOD1L1 BOP1 BRIX1 BYSL CCDC59 CEBPZ CENPB CMTR1 COPS4 CUL1 CYRIB DDX10 DDX18 DDX21 DDX24 DDX27 DDX31 DDX47 DDX50 DDX51 DDX54 DDX55 DDX56 DEK DHX33 DHX37 DIDO1 DIMT1 DIS3 DKC1 DNTTIP2 DPM1 DUS3L EBNA1BP2 EMG1 ESF1 EXOSC10 FANCI FBL FDFT1 FTSJ3 GCLM GLE1 GNE GNL2 GNL3 GPATCH4 GPKOW GTF2F1 GTPBP4 HAT1 HDAC1 HEATR1 HYOU1 KDM2A KIF2A KNOP1 KPNA1 KPNA6 KRI1 LARP7 LAS1L LBR LIG3 LYAR MAD1L1 MAPK1 MDC1 MDN1 MKI67 MPHOSPH10 MRTO4 MTREX MYBBP1A MYO1E NAE1 NAT10 NDC1 NGDN NIFK NKRF NLE1 NOC2L NOC3L NOL10 NOL11 NOL6 NOL8 NOLC1 NOMO1 NOP14 NOP2 NOP56 NOP58 NPM1 NSA2 NUDCD1 NUP107 NUP133 NUP153 NUP155 NUP160 NUP188 NUP205 NUP214 NUP35 NUP54 NUP85 NUP88 NUP93 NUP98 NVL NXF1 PAPOLA PARN PDCD11 PDS5A PELP1 PES1 PHF3 POLA1 POLR1A POLR1E POP1 PPAN PRIM1 PSME3 PUM3 PWP2 RANBP2 RBM15 RBM19 RBM28 RBM34 RCOR1 RDH11 REXO4 RIF1 ROCK2 RPL21 RPRD1A RPS24 RRP1 RRP12 RRP15 RRP1B RRP7A RRP8 RSF1 RSL1D1 SCAF11 SDAD1 SERPINH1 SET SF3A3 SLC27A2 SLC39A7 SMARCA4 SMARCC2 SMCHD1 SNU13 SNW1 SOAT1 SORD SRP54 SRRM1 SUMO1 SUN1 SYNE2 TBL3 TCOF1 TECR TEX10 THRAP3 TMEM214 TNPO1 TOP1 TOP2A TOP2B TPR TRIP12 TSN U2AF2 U2SURP UBTF UGDH UGGT1 URB1 USP36 UTP14A UTP15 UTP18 UTP20 UTP25 UTP3 UTP6 WDR12 WDR3 WDR36 WDR75 XPO1

Column: mmc3.xlsx-NEAT1_HyPro-MS-Unnamed_1
Caption: (G) Top 10 Metascape Gene Ontology clusters for 45S-, NEAT1-, and PNCTR1-specific proteins from **Table S2**  Table S2. Proteins specifically labeled in HyPro-MS experiments, related to Figure 2
Genes (139): ADNP ANXA7 API5 AQR ATAD2 BAZ1B BCLAF1 BTAF1 CCAR1 CCAR2 CDC5L CDC73 CDK11B CDK12 CDKN2AIP CHD3 CHD4 CHTF18 CPSF1 CSTF3 CTR9 CUL3 CUL4B CWC22 CWF19L1 DDX23 DDX39A DDX42 DDX46 DHX16 DHX38 DNMT1 ELOA EWSR1 FAF1 FBXO22 FKBP5 FUBP1 FUBP3 GPATCH8 GPS1 GTF3C1 GTF3C4 GTF3C5 HCFC1 HELLS IK ILF2 INTS13 KDM1A KHDRBS1 KHSRP LIG1 MATR3 METTL1 MRE11 MSH2 MSH3 MSH6 NBN NCBP1 NONO PAF1 PDS5B POLD1 POLR2A POLR2B PPM1G PPP1R10 PRP4K PRPF19 PRPF3 PRPF31 PRPF40A PRPF6 PSPC1 PTBP2 PUS7 RAD21 RAD50 RALY RBM10 RBM12 RBM14 RBM17 RBM25 RBM26 RBM4 RBMX RFC1 RFC4 RNF20 RNF40 RNMT RPL35A RPRD1B RPRD2 SAMHD1 SART1 SART3 SBNO1 SF3A1 SF3B1 SF3B2 SFPQ SIN3A SLC4A1AP SMARCC1 SMU1 SON STAG2 SUGT1 SUPT5H SUPT6H SYMPK TARDBP TCERG1 THOC2 THOC5 TP53BP1 TRMT1 TRMT1L TSR1 UBR5 UHRF1 USP39 USP48 USP7 WAC WDHD1 WRNIP1 XPO5 XPO7 XPOT YLPM1 ZC3H11A ZC3H14 ZMYND8 ZNF326

Column: mmc3.xlsx-PNCTR_HyPro-MS-Unnamed_1
Caption: (G) Top 10 Metascape Gene Ontology clusters for 45S-, NEAT1-, and PNCTR1-specific proteins from **Table S2**  Table S2. Proteins specifically labeled in HyPro-MS experiments, related to Figure 2
Genes (59): ACIN1 CAND1 COASY DDB1 DDX39B DDX5 DHX15 DHX9 EFTUD2 EIF4A3 GTF2I HNRNPD HNRNPF HNRNPH1 HNRNPH2 HNRNPH3 HNRNPK HNRNPL HNRNPM HP1BP3 ILF3 LUC7L2 MCM2 MCM3 MCM4 MCM5 MCM6 MCM7 MTA2 NSUN2 NUMA1 OGFR PARP1 PCNA POLR2C PRKDC PRPF8 PSMC1 PTBP1 PUF60 RBM39 RECQL SF3B3 SMARCA5 SMC1A SMC3 SNRNP200 SRRM2 SRRT SRSF1 SSB SSRP1 SUPT16H TAF15 TMPO TRIM28 UBA2 VRK1 XRCC5
